Paper: PMC10848306
Gene lists read by software from the paper's tables and supplementary files (Rummagene). Names were converted to human gene symbols, whatever the organism studied; row order is not kept.

Column: ycad020.nxml-Table_1-Gene
Genes (5): LRFN2, PSMD11, SLC13A2, XKR4, ZNF335
